Paper: PMC8440095
Gene lists read by software from the paper's tables and supplementary files (Rummagene). Names were converted to human gene symbols, whatever the organism studied; row order is not kept.

Column: BMRI2021-2295412.nxml--Gene_symbol
Caption: and the detailed information of the 11 final candidate CNV-associated genes is listed in **Table 2**  Eleven candidate genes yielded by LHD-based methodMMP3HBEGFMMP13MMP7TIMP2HGFCOL3A1MMP10COL18A1LCN2VEGFD
Genes (11): COL18A1 COL3A1 HBEGF HGF LCN2 MMP10 MMP13 MMP3 MMP7 TIMP2 VEGFD
